Paper: PMC9510621
Gene lists read by software from the paper's tables and supplementary files (Rummagene). Names were converted to human gene symbols, whatever the organism studied; row order is not kept.

Column: Table4.XLSX-Sheet1-geneID
Caption: Click here for additional data file
Genes (8): EP300, SP100, CIITA, NCOA3, SMARCA2, CLOCK, SIRT3, HDAC6

Column: Table1.XLSX-Sheet1-Gene_Symbol
Caption: Click here for additional data file
Genes (76): KMT2A, SIRT5, BRWD3, ZMYND8, CREBBP, BPTF, GTF3C4, KAT5, CLOCK, CDY1, SIRT4, BRPF1, TAF1, HDAC9, SIRT2, BAZ1B, HDAC6, SIRT7, BRD9, BAZ2B, BRDT, HDAC7, BRD8, EP300, CIITA, BRD10, CECR2, BRD1, BRD7, ELP3, BRPF3, HDAC4, TRIM33, SP100, NCOA1, PBRM1, SIRT1, SIRT3, HDAC3, ASH1L, ATF2, SP140, BRWD1, KAT2B, HDAC5, BAZ1A, TRIM24, ATAD2B, KAT14, BRD2, KAT6A, TAF1L, SP110, HDAC10, TRIM28, ATAD2, BRD3, ZMYND11, KAT6B, NCOA3, KAT8, BAZ2A, SMARCA2, SP140L, SIRT6, CDY2A, PHIP, HDAC8, SMARCA4, KAT7, TRIM66, KAT2A, BRD4, HDAC1, HDAC2, HDAC11
